Paper: PMC3656965
Source: Rummagene, which extracts columns of genes from supplementary tables. Genes are given as human symbols even where the study used another organism, and not in the table's order.

Column: pone.0063380.pdf-0-Isolate
Genes (7): KRT4, KRT17, KRT18, KRT16, KRT10, KRT5, KRT7

Column: pone.0063380.pdf-1-Unnamed_0
Genes (7): KRT5, KRT9, KRT1, KRT10, KRT7, KRT3, KRT4
